Gene lists read by software from the paper's tables and supplementary files (Rummagene). Names were converted to human gene symbols, whatever the organism studied; row order is not kept.

Genes (729): ABAT, ABCC6, ABHD8, ACADVL, ACAP3, ACSBG1, ACTB, ACVRL1, ADAM23, ADGRB1, ADGRL1, ADSL, AGAP2, AGPS, AHCTF1, AIMP2, AK1, AKAP11, ALDH1A2, ALDH9A1, AMFR, ANKLE1, ANKRD46, ANKS1B, ANO1, ANXA13, AP1M1, AP2S1, APLP1, APLP2, APP, ARF3, ARF6, ARHGAP21, ARHGAP35, ARHGAP4, ARHGEF11, ARHGEF18, ARHGEF33, ARL17B, ARL8B, ARPC2, ARPP19, ASPHD2, ATF4, ATP11C, ATP1A1, ATP1A3, ATP1B2, ATP1B3, ATP2A2, ATP2B2, ATP5F1B, ATP5PB, ATP6V0A1, ATP6V0A2, ATP6V0C, ATP6V1A, ATP6V1D, ATXN1, ATXN2L, B3GAT1, B4GALT2, B4GALT5, BACE1, BAP1, BAZ2B, BDH2, BHMT, BIN1, BMERB1, BNIP3L, BRMS1, BSDC1, BTBD9, BTG3, C1QBP, C1QL4, C2CD5, CACNA1H, CACNA2D2, CACYBP, CALB2, CALM2, CALR3, CALU, CAMKV, CAMTA1, CASK, CASKIN1, CASP8, CASTOR1, CBLN1, CBX7, CBX8, CCDC136, CCDC25, CCDC47, CCDC85A, CCNE1, CCNH, CCT4, CD59, CD9, CDC37, CDC37L1, CDH2, CDH8, CDK5R1, CDKN1A, CELF3, CENATAC, CEP170, CFL1, CHGA, CHN1, CHN2, CHRM4, CHRNA7, CIAO2B, CIC, CINP, CIRBP, CKAP5, CKB, CLCN7, CLDN19, CLMP, CLSTN3, CLTCL1, CLU, CMC1, CMKLR1, CNTD1, CNTF, COL4A5, COLQ, COPB2, COPG1, COPZ1, COPZ2, CP, CPE, CPSF6, CRABP1, CRBN, CRY1, CS, CSDE1, CSNK1D, CSNK2B, CSRP1, CTDSPL2, CUL3, CYP3A5, CYTH3, DBNDD2, DBP, DCAF15, DCBLD2, DCP1B, DCTN3, DCTN4, DDIT3, DDOST, DDX46, DDX5, DEF6, DGKI, DIDO1, DIRAS1, DLGAP1, DLX4, DMTN, DMXL2, DNAAF9, DNAI7, DNAJA1, DNAJB11, DNAJB2, DNAJC5G, DNM3, DOC2B, DPP6, DPYSL3, DRAP1, DTX1, DYNC1H1, DYRK1A, EDF1, EEF1AKMT3, EIF1AX, EIF2S2, EIF3B, EIF3D, EIF4E2, EIF5, EIF5A, EIF6, ELAVL1, ELMO1, ELOB, ELOVL1, ELOVL6, EMC2, EML1, EML5, ENO2, ENTR1, ENY2, EPB41L1, EPDR1, EPN1, EPS15, EPS8L1, ERGIC1, ERLIN1, ERP44, ESCO1, ESRRA, ETF1, EVA1C, EXOC1, EZH1, EZR, FAAP100, FABP7, FADS2, FAIM2, FAM107B, FAM131A, FAM131B, FAM168A, FAM174C, FAM221A, FANCB, FAT3, FBXL14, FBXL20, FBXL3, FBXO46, FBXW11, FEZ1, FGL2, FIS1, FLNB, FNBP1, FOXP4, FRA10AC1, FRYL, FUBP3, FUNDC1, FXYD6, FZR1, G3BP2, GABRB2, GAS7, GDI1, GDI2, GFAP, GHITM, GID8, GIGYF1, GLDC, GLUL, GNAI1, GNAI2, GNAL, GNAS, GNB1, GNE, GNG7, GOLGA7, GOLM2, GON4L, GPM6A, GPR176, GPRC5B, GPX4, GRIA2, GRIA4, GRID2IP, GRIN2A, GRINA, GRK6, GRM3, GRM4, GTF3A, H2AC6, H2AZ2, H3C14, HACD3, HAPLN1, HARS1, HCK, HDLBP, HEPACAM2, HIBCH, HIVEP2, HK1, HMGB1, HNRNPA0, HNRNPD, HNRNPK, HNRNPLL, HNRNPU, HPCAL1, HPRT1, HRAS, HSP90AA1, HSP90AB1, HSPA12A, HSPA8, HSPBP1, HUWE1, IBTK, ID3, IFRD1, ILRUN, INA, IP6K2, IPO13, IPO7, IRF2BP2, IRX3, ISLR2, ITGAV, ITGB1, ITM2A, JAKMIP2, JAZF1, KATNAL2, KCNIP2, KCNJ10, KCTD3, KEAP1, KIF1C, KIF2A, KIF3A, KIF3C, KIT, KLF2, KLHL8, KTN1, L1CAM, LARP4, LCAT, LDHA, LDLRAD4, LDLRAP1, LMO7, LMTK1, LNPEP, LONRF2, LPAR6, LRFN5, LRRC24, LRRC4B, LRRC7, LRRC8D, LRTM1, LUC7L, LZTS2, M6PR, MADD, MAMDC2, MAP1A, MAP1B, MAP4K4, MAPT, MAST2, MBD3, MBP, MDM4, MED1, MEI1, METTL26, METTL27, MFAP3L, MFGE8, MIB2, MID1IP1, MID2, MIER1, MINK1, MLF2, MPZ, MPZL2, MTMR2, MTMR9, MTUS1, MYEF2, MYL6B, MYO16, MYRF, NACAD, NADK, NAMPT, NAP1L4, NAPB, NAPG, NBR1, NCKAP1, NDFIP2, NDRG2, NDRG4, NDUFA13, NDUFV1, NEBL, NECAB1, NECTIN3, NEDD4L, NEXN, NIPSNAP2, NKIRAS2, NLGN3, NPTX1, NRXN2, NT5C2, OGFRL1, OXR1, PA2G4, PABPC1, PAFAH1B1, PALD1, PALMD, PANX1, PAQR6, PARD3, PBLD, PCDH10, PCDH8, PCDH9, PCDHAC1, PCDHAC2, PCED1A, PCLO, PCSK2, PDCL3, PDE12, PDE2A, PDE4A, PDE4C, PDHA1, PDHX, PDPK1, PDPR, PDXK, PEX14, PEX19, PFDN5, PFKP, PFN2, PGBD4, PHAF1, PHF13, PHF14, PHOSPHO1, PHYH, PI4KA, PIAS4, PIK3IP1, PIK3R2, PIM1, PIP4K2A, PITPNA, PLA1A, PLCB1, PLCH1, PLCH2, PLCL2, PLEKHA6, PLP2, PLXNB2, POLR2D, PPFIA3, PPIB, PPP1R1A, PPP1R1B, PPP2R1B, PPP2R2C, PPP3CA, PPP4R3A, PRADC1, PRDX2, PRF1, PRKAR1A, PRKAR1B, PRKAR2A, PROSER1, PRPS1, PRRC2A, PRUNE2, PSAP, PSAT1, PSMA5, PSMD1, PTGES3, PTGFRN, PTMA, PTN, PTPRD, PTPRF, PTPRN2, PTPRO, PTX3, QKI, RAB11B, RAB18, RAB4B, RAB6A, RAB6B, RAB7A, RABGEF1, RABGGTB, RALYL, RAN, RBM27, RBM5, RBP7, RCAN3, RFC1, RHBDL1, RHOA, RIF1, RIMOC1, RIMS1, RMDN3, RND1, RNF126, RNF208, ROBO3, ROCK1, RORC, RPL21, RPL22, RPL5, RPRD2, RPS17, RPS27A, RPS9, RTF2, RTN3, RTN4IP1, RUSC1, RWDD4, RYR2, RYR3, S100B, SAFB, SCARA3, SCFD1, SCG2, SCG3, SCN2A, SCN4B, SCUBE3, SDHA, SEMA3E, SEMA6D, SENP5, SERINC2, SERPINA1, SET, SEZ6L2, SF3A1, SFN, SH2D3C, SH3D19, SH3GL2, SH3TC2, SHISA7, SHISA9, SLC10A1, SLC17A7, SLC1A2, SLC20A2, SLC24A2, SLC24A4, SLC25A1, SLC25A36, SLC29A4, SLC38A10, SLC38A5, SLC48A1, SLC6A13, SLC6A17, SLC7A6OS, SLC7A7, SLCO2B1, SLMAP, SMARCA4, SMNDC1, SMURF1, SMYD2, SNAP25, SNAPC5, SNCB, SNF8, SNRK, SNRNP27, SNRPF, SNX14, SNX25, SNX6, SOD1, SP140, SP3, SPA17, SPAG9, SPIN1, SPOCK3, SPOUT1, SPTBN2, SRPRA, SRRT, SRSF1, SSU72, STAT1, STAU1, STK33, STMN1, STMN4, STOX2, STX10, STX1A, SUDS3, SUMO3, SV2A, SYN1, SYNE1, SYNGAP1, SYT2, SYT7, TACC1, TAPT1, TARDBP, TARS2, TASOR, TBKBP1, TDRP, TEN1, TENM3, TEX264, TFAP2E, TGFBR3, THAP12, TMEM106B, TMEM183A, TMEM25, TMEM268, TMEM8B, TMX1, TNRC6C, TOB1, TOM1L2, TOP3A, TRA2A, TRAPPC5, TRIM2, TRIM25, TRIM35, TRIM66, TRIP13, TSC22D1, TSHZ2, TSPAN17, TSPAN2, TSPAN5, TSPAN7, TTC17, TTI2, TUBA1A, TUBB, U2AF2, UBA1, UBAP2L, UBE2A, UBE2N, UBR2, UBR4, UBTD1, UCHL1, UGT8, ULK2, UNC13A, UNC13C, UNC5C, UQCRH, USP15, USP16, USP53, VAMP1, VAMP2, VAMP3, VAPA, VAPB, VDR, VGLL4, VPS13A, VPS33B, VSNL1, WASF1, WDR26, WDR35, WDR7, YIPF4, YME1L1, YWHAB, YWHAE, YWHAG, YY1, ZBTB18, ZBTB3, ZBTB35, ZBTB4, ZBTB43, ZC3H12C, ZC3H15, ZDHHC22, ZDHHC3, ZDHHC6, ZFAND5, ZFX, ZIC1, ZNF319, ZNF638, ZNF804A, ZRANB2
Column: 41598_2021_92385_MOESM10_ESM.xlsx-Cichlid_Gene_list-HGNC
Caption: found 832 genes differentially expressed between rock- vs. sand-behaving males (Fig. 3B, Supplementary Table **S3**)  Supplementary Table S3

Genes (752): ABAT, ABCC6, ABHD8, ACADVL, ACAP3, ACSBG1, ACTB, ACVRL1, ADAM23, ADSL, AGAP2, AGPS, AHCTF1, AIMP2, AK1, AKAP11, AKT1S1, ALDH1A2, ALDH9A1, AMFR, ANKLE1, ANKRD46, ANKS1B, ANO1, ANXA13, AP1M1, AP2S1, APLP1, APLP2, APP, ARF3, ARF6, ARHGAP21, ARHGAP35, ARHGAP4, ARHGEF11, ARHGEF18, ARHGEF33, ARL17B, ARL8B, ARPC2, ARPP19, ASPHD2, ATF4, ATP11C, ATP1A1, ATP1A3, ATP1B2, ATP1B3, ATP2A2, ATP2B2, ATP5PB, ATP6V0A1, ATP6V0A2, ATP6V0C, ATP6V1A, ATP6V1D, ATXN1, ATXN2L, B3GAT1, B4GALT2, B4GALT5, BACE1, BAP1, BAZ2B, BDH2, BHMT, BIN1, BMERB1, BNIP3L, BRINP1, BRMS1, BSDC1, BTBD9, BTG3, C1QBP, C1QL4, C2CD5, C7orf57, CACNA1H, CACNA2D2, CACYBP, CALB2, CALM2, CALM3, CALR3, CALU, CAMKV, CAMTA1, CASK, CASKIN1, CASP8, CASTOR1, CBLN1, CBX7, CBX8, CCDC136, CCDC25, CCDC47, CCDC85A, CCNE1, CCNH, CCT4, CD59, CD9, CDC37, CDC37L1, CDH2, CDH8, CDK5R1, CDKN1A, CELF3, CENATAC, CEP170, CFL1, CHGA, CHGB, CHN1, CHN2, CHRM4, CHRNA7, CIC, CINP, CIRBP, CKAP5, CKB, CLCN7, CLDN19, CLMP, CLSTN3, CLTCL1, CLU, CMC1, CMKLR1, CNTD1, CNTF, COL25A1, COL4A5, COLQ, COPB2, COPG1, COPG2, COPZ1, COPZ2, CP, CPE, CPSF6, CRABP1, CRBN, CRY1, CS, CSDE1, CSNK1D, CSNK2B, CSRP1, CTDSPL2, CUL3, CWC15, CYP3A5, CYTH3, DBNDD2, DBP, DCAF15, DCBLD2, DCP1B, DCTN3, DCTN4, DDIT3, DDOST, DDX46, DDX5, DDX6, DEF6, DGKI, DIDO1, DIRAS1, DLGAP1, DLX4, DMXL2, DNAAF9, DNAI7, DNAJA1, DNAJA2, DNAJB11, DNAJB2, DNAJC5G, DNM3, DOC2B, DPP6, DPYSL3, DRAP1, DTX1, DYNC1H1, DYRK1A, EDF1, EEF1AKMT3, EFNB1, EIF1AX, EIF2S2, EIF3B, EIF3D, EIF4E2, EIF5, EIF5A, EIF6, ELAVL1, ELMO1, ELOVL1, ELOVL6, EMC2, EML1, EML5, ENO2, ENY2, EPB41L1, EPDR1, EPN1, EPS15, EPS8L1, ERGIC1, ERLIN1, ERP44, ESCO1, ESRRA, ETF1, EVA1C, EXOC1, EZH1, EZR, FAAP100, FABP7, FADS2, FAIM2, FAM107B, FAM131A, FAM131B, FAM168A, FAM174C, FAM221A, FANCB, FAT3, FBXL14, FBXL20, FBXL3, FBXO46, FBXW11, FEZ1, FGL2, FIS1, FLNB, FNBP1, FOXP4, FRA10AC1, FRYL, FUBP3, FUNDC1, FXYD6, FZR1, G3BP2, GABRB2, GAS7, GDI1, GDI2, GFAP, GHITM, GID8, GIGYF1, GLDC, GLUL, GNAI1, GNAI2, GNAL, GNAS, GNB1, GNE, GNG7, GOLGA7, GOLM2, GON4L, GPM6A, GPR176, GPRC5B, GPX4, GRIA2, GRIA4, GRID2IP, GRIN2A, GRINA, GRK6, GRM3, GRM4, GTF3A, H2AC6, H2AZ2, H3C14, HAPLN1, HARS1, HCK, HDLBP, HEPACAM2, HIBCH, HIVEP2, HK1, HMGB1, HNRNPA0, HNRNPD, HNRNPK, HNRNPLL, HNRNPU, HPCAL1, HPRT1, HRAS, HSP90AA1, HSP90AB1, HSPA12A, HSPA8, HSPBP1, HUWE1, IBTK, ID3, IFRD1, ILRUN, INA, IP6K2, IPO13, IPO7, IRF2BP2, IRX3, ISLR2, ITGAV, ITGB1, ITM2A, JAKMIP2, JAZF1, KATNAL2, KCNIP2, KCNJ10, KCTD3, KEAP1, KHDC4, KIF1B, KIF1C, KIF2A, KIF3A, KIF3C, KIT, KLF2, KLHL8, KRAS, KTN1, L1CAM, LARP4, LCAT, LDHA, LDLRAD4, LDLRAP1, LMO7, LMTK1, LNPEP, LONRF2, LPAR6, LRFN5, LRRC24, LRRC4B, LRRC7, LRRC8D, LRTM1, LUC7L, LZTS2, M6PR, MADD, MAMDC2, MAP1A, MAP1B, MAP4K4, MAPT, MAST2, MBD3, MBP, MDM4, MED1, MEI1, METTL26, MFAP3L, MFGE8, MGLL, MIB2, MICAL3, MID1IP1, MID2, MIER1, MINK1, MLF2, MPRIP, MPZ, MPZL2, MTMR2, MTMR9, MTUS1, MYEF2, MYL6B, MYO16, MYRF, MYT1, NACAD, NADK, NAMPT, NAP1L1, NAP1L4, NAPB, NAPG, NBR1, NCF4, NCKAP1, NDFIP2, NDRG2, NDRG4, NDUFA13, NDUFV1, NEBL, NECAB1, NEDD4L, NEXN, NFIX, NKIRAS2, NLGN3, NPTX1, NRXN2, NT5C2, OGFRL1, OXR1, PA2G4, PABPC1, PAFAH1B1, PALD1, PALMD, PANX1, PAQR6, PARD3, PBLD, PCDH10, PCDH8, PCDH9, PCDHAC1, PCDHAC2, PCED1A, PCLO, PCSK2, PDCL3, PDE12, PDE2A, PDE4A, PDE4C, PDHA1, PDHX, PDPK1, PDPR, PDXK, PEX14, PEX19, PFDN5, PFKP, PFN2, PGBD4, PHAF1, PHF13, PHF14, PHF24, PHOSPHO1, PHYH, PI4KA, PIAS4, PIK3IP1, PIK3R2, PIM1, PIP4K2A, PITPNA, PLA1A, PLCB1, PLCH1, PLCH2, PLCL2, PLEKHA6, PLP2, PLXNB2, POLR2D, PPFIA3, PPIB, PPP1CB, PPP1R1A, PPP1R1B, PPP2R1B, PPP2R2C, PPP3CA, PPP4R3A, PRADC1, PRDX2, PRF1, PRKAR1A, PRKAR1B, PRKAR2A, PROSER1, PRPS1, PRRC2A, PRUNE2, PSAP, PSAT1, PSMA5, PSMD1, PTGES3, PTGFRN, PTMA, PTN, PTPRD, PTPRF, PTPRN2, PTPRO, PTX3, QKI, RAB11B, RAB18, RAB4B, RAB6A, RAB6B, RAB7A, RABGEF1, RABGGTB, RALYL, RAN, RBM27, RBM5, RBP7, RCAN3, RFC1, RHBDL1, RHOA, RIF1, RIMOC1, RIMS1, RIMS4, RMDN3, RND1, RNF126, RNF208, ROBO3, ROCK1, RORC, RPL21, RPL22, RPL5, RPRD2, RPS17, RPS27A, RPS9, RTF2, RTN3, RTN4IP1, RUSC1, RWDD4, RYR2, RYR3, S100B, SAFB, SCARA3, SCFD1, SCG2, SCG3, SCN2A, SCN4B, SCUBE3, SDHA, SEM1, SEMA3E, SEMA3G, SEMA6D, SENP5, SERF2, SERINC2, SERPINA1, SET, SEZ6L2, SF3A1, SFN, SH2D3C, SH3D19, SH3GL2, SH3TC2, SHISA7, SHISA9, SLC10A1, SLC17A7, SLC1A2, SLC20A2, SLC24A2, SLC24A4, SLC25A1, SLC25A36, SLC29A4, SLC38A10, SLC38A5, SLC48A1, SLC6A11, SLC6A13, SLC6A17, SLC7A6OS, SLC7A7, SLCO2B1, SLMAP, SMARCA4, SMIM18, SMNDC1, SMURF1, SMYD2, SNAP25, SNAPC5, SNCB, SNF8, SNRK, SNRNP27, SNRPF, SNX14, SNX25, SNX6, SOD1, SP140, SP3, SPA17, SPAG9, SPIN1, SPOCK3, SPOUT1, SPTBN2, SRPRA, SRRT, SRSF1, SSU72, STAT1, STAU1, STK33, STMN1, STMN4, STOX2, STX10, STX1A, SUDS3, SUMO3, SV2A, SVIP, SYN1, SYN2, SYNE1, SYNGAP1, SYT2, SYT7, TACC1, TAPT1, TARDBP, TARS2, TASOR, TBKBP1, TDRP, TEN1, TENM3, TEX264, TFAP2E, TGFBR3, TMEM106B, TMEM183A, TMEM25, TMEM268, TMEM42, TMEM8B, TMSB4X, TMX1, TNRC6C, TOB1, TOM1L2, TOP3A, TRA2A, TRAPPC5, TRIM2, TRIM25, TRIM35, TRIM66, TRIP13, TSC22D1, TSHZ2, TSPAN17, TSPAN2, TSPAN5, TSPAN7, TTC17, TTI2, TUBA1A, TUBA1B, TUBB, U2AF2, UBA1, UBAP2L, UBE2A, UBE2B, UBE2N, UBR2, UBR4, UBTD1, UCHL1, UGT8, ULK2, UNC13A, UNC13C, UNC5C, UQCRH, USP15, USP16, USP53, VAMP1, VAMP2, VAMP3, VAPA, VAPB, VDR, VGLL4, VPS13A, VPS33B, VSNL1, WASF1, WDR26, WDR35, WDR7, YIPF4, YME1L1, YWHAB, YWHAE, YWHAG, YY1, ZBTB18, ZBTB3, ZBTB35, ZBTB4, ZBTB43, ZC3H12C, ZC3H15, ZDHHC22, ZDHHC3, ZDHHC6, ZFAND5, ZFX, ZIC1, ZNF319, ZNF638, ZNF804A, ZRANB2
Column: 41598_2021_92385_MOESM10_ESM.xlsx-Analysis_Gene_Set-Symbol
Caption: found 832 genes differentially expressed between rock- vs. sand-behaving males (Fig. 3B, Supplementary Table **S3**)  Supplementary Table S3

Genes (369): ADA, ADAMTS18, ADARB1, ADCY5, ADK, ADORA2A, ADORA3, ADSL, AFF2, AFF4, AGBL4, AGMO, ANKRD11, ANKS1B, APC, APH1A, APP, ARHGEF9, ARID1B, ARNT2, ARX, ASS1, ASTN2, ATRNL1, AVPR1A, BAIAP2, BCAS1, BCKDK, BCL11A, CACNA1A, CACNA1B, CACNA1C, CACNA1D, CACNA1F, CACNA1G, CACNA1H, CACNA1I, CACNA2D3, CACNB2, CADM1, CADM2, CAMTA1, CAPRIN1, CD38, CD44, CD99L2, CDC42BPB, CDH11, CDH22, CDH8, CELF4, CELF6, CEP290, CEP41, CHD2, CHD7, CHRM3, CHRNA7, CNR1, CNTN4, CNTN5, CNTN6, CNTNAP2, CNTNAP5, CSMD1, CSNK1D, CTCF, CTNND2, CTTNBP2, DAB1, DAGLA, DAPK1, DIAPH3, DIPK2A, DLG1, DLGAP1, DLGAP2, DLGAP3, DLX1, DLX2, DMD, DMPK, DMXL2, DNAJC19, DNER, DNMT3A, DOCK1, DOCK4, DPP10, DPP4, DPP6, DPYD, DRD2, DSCAM, DST, DUSP22, DYRK1A, EFR3A, EGR2, EHMT1, EIF4E, EN2, EP300, EP400, ERBB4, ESR2, ESRRB, EXOC6, EXT1, FAM135B, FAT1, FBN1, FBXO15, FBXO40, FEZF2, FGD1, FHIT, FLT1, FOXG1, FOXP1, FOXP2, FRMPD4, GABRA3, GABRB3, GABRQ, GALNT14, GIGYF1, GIGYF2, GLIS1, GPC6, GPD2, GPR37, GPR85, GRID1, GRID2, GRID2IP, GRIK3, GRIK4, GRIK5, GRIN1, GRIN2A, GRIP1, GRM4, GRM7, GRM8, GSN, HDAC4, HOXA1, HOXB1, HRAS, HS3ST5, HTR1B, HTR7, HUWE1, IL1RAPL1, IL1RAPL2, IMMP2L, IQSEC2, ITGB3, JARID2, JMJD1C, KANK1, KAT6A, KCND2, KCNJ12, KCNJ2, KCNMA1, KCNQ2, KDM5B, KDM5C, KDM6B, KHDRBS2, KIF5C, KIRREL3, KMT2E, LAMC3, LIN7B, LMX1B, LRFN5, LRP2, LRP2BP, LRRC7, LZTS2, MACROD2, MAOB, MAP2, MAPK3, MBD5, MC4R, MDGA2, MECP2, MED13L, MEF2C, MIB1, MNT, MOCOS, MSN, MTHFR, MTOR, MYO16, MYO9B, MYT1L, NAALADL2, NBEA, NCKAP5, NCKAP5L, NEFL, NELL1, NEO1, NFIA, NINL, NIPBL, NLGN1, NLGN2, NLGN3, NLGN4X, NOS1AP, NR3C2, NRCAM, NRP2, NRXN1, NRXN2, NRXN3, NSD1, NTNG1, NTRK3, NUAK1, NXPH1, OPHN1, PAFAH1B1, PARD3B, PAX5, PAX6, PCDH10, PCDH15, PCDH19, PCDH8, PCDH9, PCDHA13, PCDHAC1, PCDHAC2, PDE4B, PEX7, PIK3R2, PITX1, PLCB1, PLCD1, PLN, PLXNA4, PPFIA1, PPP2R5D, PRICKLE1, PRICKLE2, PRKCB, PRKD1, PRODH, PTCHD1, PTEN, PTGER3, PTGS2, PTK7, PTPN11, PTPRB, PTPRT, PVALB, PXDN, RAB11FIP5, RAI1, RASD1, RBMS3, RERE, RIMS1, RIMS3, RNPS1, ROBO1, ROBO2, RORA, SATB2, SBF1, SCN2A, SCN5A, SDC2, SDK1, SEMA5A, SETBP1, SETD2, SETD5, SETDB1, SETDB2, SEZ6L2, SH3KBP1, SHANK1, SHANK2, SIK1, SLC12A5, SLC16A3, SLC16A7, SLC1A2, SLC25A14, SLC29A4, SLC39A11, SLC4A10, SLC6A1, SLC6A8, SLIT3, SLITRK5, SMARCA2, SMG6, SNAP25, SND1, SNRPN, SNTG2, SNX14, SNX19, SRRM4, ST7, ST8SIA2, STK39, STX1A, STXBP1, STXBP5, SUCLG2, SYN3, SYNE1, SYNGAP1, SYT3, TAF1C, TBC1D5, TBL1XR1, TBR1, TBX1, TCF4, TCF7L2, TET2, THBS1, THRA, TMEM231, TOP1, TOP3B, TPO, TRIM33, TRIO, TRIP12, TRPM1, TSC1, TSPAN7, TTN, UBE3A, UBE3B, UBR7, UPF2, USP45, UTRN, VLDLR, VPS13B, WAC, WDFY3, WNK3, XPO1, YTHDC2, YWHAE, ZBTB16, ZBTB20, ZNF385B, ZNF407, ZNF462, ZNF804A, ZNF827, ZSWIM5
Column: 41598_2021_92385_MOESM9_ESM.xlsx-SFARI_intersect_RS-List_of_divergent_genes_found_in_the_SFARI_database
Caption: early embryonic development, craniofacial morphogenesis, brain development, synaptic transmission and neuronal function (Supplementary Table **S2**)  Supplementary Table S2

Genes (1054): AAAS, ABCA1, ABCA12, ABCA4, ABCB1, ABCB4, ABCC1, ABCC2, ABCC4, ABCG2, ACP1, ACTB, ADA, ADAMTS18, ADAP1, ADCY2, ADCYAP1, ADCYAP1R1, AGAP2, AGTR1, AHR, AHSA1, AIMP2, AJAP1, AKT2, AKT3, ALCAM, ALDH1A2, ALDOC, ALK, ALPI, ALX1, ALX4, AMER1, ANGPT2, ANKFN1, ANKH, APAF1, APC, APEH, APH1A, APOD, APP, AQP3, ARAF, ARHGEF10L, ARHGEF17, ARHGEF2, ARHGEF7, ARID1A, ARID1B, ARL5B, ARNT2, ARVCF, ASAP1, ASCC1, ASIC2, ASIP, ASS1, ATAD5, ATAT1, ATF3, ATP11A, ATR, ATRAID, ATRN, ATXN2, AXIN2, B3GAT1, B4GALT3, BACE1, BACH2, BARD1, BARX2, BATF2, BAX, BBX, BCHE, BCL11B, BCL2L2-PABPN1, BCL6, BMI1, BMP2, BMP4, BMP6, BMP7, BMPR1A, BMPR1B, BNC2, BRD4, BUB1B, BZW1, C1QL1, CACNA1C, CADM1, CALCR, CALM2, CAMK2B, CAMKMT, CAMTA1, CANX, CASK, CASP8, CASR, CASZ1, CAT, CBFB, CCK, CCKBR, CCL21, CCL5, CCN1, CCND1, CCND2, CCNE1, CCNT1, CCR10, CCR4, CCR6, CD151, CD200, CD200R1, CD276, CD34, CD36, CD38, CD40, CD40LG, CD44, CD53, CD63, CD74, CD81, CD82, CD83, CD9, CD99, CDC42, CDH13, CDH2, CDH5, CDH7, CDK11A, CDK16, CDK17, CDK5R1, CDKN2B, CEBPA, CEP20, CERK, CERS1, CERT1, CFLAR, CHD2, CHD6, CHD7, CHL1, CHM, CHN1, CHN2, CHRD, CHRM3, CHUK, CIITA, CIRSR, CISH, CLMN, CLOCK, CLU, CNNM1, CNOT6, CNR1, CNTN2, CNTN4, CNTNAP5, COL11A1, COL18A1, COL2A1, COL4A5, COL6A3, COLEC11, COMMD3-BMI1, CPAMD8, CPPED1, CREB1, CRISPLD2, CRK, CRTC1, CRY1, CRYBA1, CRYZ, CSK, CSMD1, CSMD2, CSNK1A1, CSPG4, CSTB, CTBP1, CTCF, CTNNBIP1, CTNNBL1, CTSD, CUBN, CUL9, CUX1, CXADR, CXCL10, CXCL12, CXCL13, CXCL14, CXCL2, CXCR2, CYBB, CYP17A1, CYP24A1, CYP26B1, CYP27A1, DAB1, DAB2IP, DACH1, DAP, DAPK1, DCAF7, DCC, DCN, DCT, DDIT3, DDR1, DDX43, DECR1, DEK, DENND1A, DENND2D, DGKA, DHH, DHX16, DIAPH1, DICER1, DIDO1, DIPK2A, DKK2, DLG1, DLG2, DLGAP1, DLK1, DLL1, DLX1, DLX2, DMD, DNAJB6, DNAJC5, DNASE1, DNER, DNMT3A, DNMT3B, DOCK3, DPF3, DPP4, DPYS, DPYSL2, DPYSL3, DRD2, DSC1, DSCAM, DSP, DST, DUSP14, DUSP6, DYRK1A, EBF1, EDIL3, EDN3, EEF1E1, EFNA5, EFNB1, EFNB2, EGR1, EGR2, EHD1, EIF3CL, EIF4E, EIF4G2, ELAVL2, ELAVL4, ELK3, ENC1, ENPP2, EP300, EPAS1, EPB41, EPB41L3, EPHA2, EPHA4, EPHA8, EPHX1, ERBB3, ERBB4, ERC2, ERF, ERN1, ESR2, ETS1, ETV4, EWSR1, EXO1, EXTL1, EYA1, EZH2, F2, F2R, F2RL1, FADD, FASLG, FASN, FAT1, FAT4, FBN1, FBXW7, FCRLA, FGD1, FGF10, FGF12, FGF13, FGF18, FGF3, FGF4, FGF7, FGFR1, FGFR2, FGFR3, FHIT, FHL2, FLI1, FLNA, FLNB, FLT1, FLT3, FLT4, FN1, FOLR1, FOSB, FOSL2, FOXC2, FOXI1, FOXO3, FOXP2, FOXP3, FRYL, FRZB, FTCD, FTO, FYN, FZD1, FZD4, GAB1, GABBR2, GABRA5, GABRB3, GADL1, GALNT14, GALNT9, GALR2, GATA2, GATA3, GATA5, GCA, GCG, GDAP1, GDF6, GFRA1, GFRA2, GFRA4, GGNBP2, GGT1, GH1, GHRHR, GJA1, GJA5, GJA8, GLI2, GLI3, GLIS2, GLS, GNA11, GNAZ, GNG2, GNMT, GNRH1, GPAT2, GPC3, GPC4, GPC6, GPNMB, GRB10, GRHL3, GRIK4, GRIN2A, GRK1, GRK6, GRM3, GRM7, GSC, GSN, GSTT1, GUSB, HAND1, HAPLN1, HARS1, HAS2, HCRTR2, HDAC1, HDAC2, HDAC5, HDAC9, HEY2, HGF, HHAT, HHIP, HIPK2, HK2, HMBS, HMX1, HOXA1, HOXA11, HOXA13, HOXA2, HOXA3, HOXA9, HOXB1, HOXB13, HOXB3, HOXB4, HOXB5, HOXB6, HOXB8, HOXB9, HOXC11, HOXC6, HOXD12, HOXD3, HP, HPCAL1, HRAS, HRH2, HS3ST5, HSDL2, HSPA8, HSPA9, HSPB1, HSPG2, HTATIP2, HTR1B, HTR2C, HTRA1, HTRA2, IFITM3, IGF1R, IGF2, IGFBP2, IGFBP3, IGFBP5, IGFBP6, IGFBP7, IL17A, IL18R1, IL1B, IL1RAPL1, IL27RA, IL2RB, IL4I1, INPP4B, INPP5K, INS, INS-IGF2, IRF4, IRF8, IRX5, ITGA10, ITGA5, ITGA8, ITGB3, ITPR1, JAG1, JAK1, JAK2, JAK3, JAKMIP2, JUN, KCNH1, KCNH2, KCNH4, KCNH5, KCNH8, KCNIP3, KCNJ3, KCNK9, KCNMA1, KCNN3, KDM5B, KHDRBS2, KIAA0319, KIDINS220, KIF1B, KIF23, KIF5B, KISS1R, KITLG, KLF4, KLF6, KLHL9, KNG1, KRAS, KRT20, L1CAM, LAMA2, LAMB2, LAMTOR1, LAMTOR2, LBR, LBX1, LCP1, LEF1, LETM1, LGALS9, LIG4, LIMK2, LLGL1, LMO1, LMO3, LMX1B, LOC102724428, LOX, LPP, LRAT, LRP1B, LRP2, LRP4, LRP8, LRRN1, LRRN3, LSP1, LTBP3, LTBR, LY75-CD302, MAD1L1, MAFB, MAGI1, MAGI2, MAOB, MAP1B, MAP2, MAP3K5, MAP3K7, MAP4K4, MAPK14, MAPK3, MARCKS, MARCKSL1, MAT2A, MAT2B, MATN2, MAX, MB, MBD2, MC1R, MC4R, MCHR1, MCL1, MCM8, MECP2, MED1, MED23, MEIS1, MEIS2, METAP2, MFN2, MGAT3, MGAT5, MGMT, MIB1, MIB2, MICOS10-NBL1, MID1, MITF, MKI67, MLLT10, MLXIP, MME, MMP14, MNAT1, MNT, MPEG1, MPPED2, MSC, MSN, MSRA, MSX1, MSX2, MTAP, MTHFR, MTNR1B, MTOR, MTRR, MTSS1, MUL1, MVP, MXD1, MXI1, MYL4, MYO5A, MYOD1, MYOM2, NACC1, NAV2, NBAS, NBL1, NCAM1, NCK2, NCOA1, NCOA3, NCOR2, NCR2, NCR3LG1, NCS1, NDFIP2, NDST1, NEDD9, NEFL, NEGR1, NELL1, NES, NEU3, NF2, NFATC2, NFE2L1, NFE2L2, NFIA, NFIB, NFIC, NFIX, NFYB, NGF, NGFR, NIBAN2, NID1, NIPBL, NKX2-1, NOCT, NOTCH1, NOTCH3, NPFFR2, NPNT, NPPA, NPR1, NPY2R, NR2C2, NR3C1, NR4A1, NR4A3, NR6A1, NRCAM, NRF1, NRG3, NRP1, NRP2, NRXN1, NRXN3, NSD1, NSF, NT5C3A, NT5DC1, NT5E, NTF3, NTN1, NTRK2, NTRK3, NUAK1, NUAK2, NUCLEOLIN, NUDT6, NUMBL, OCA2, ODC1, OGG1, OMA1, OPN1LW, OPN4, OPRL1, OSBPL1A, OSR2, OXER1, P3H2, PAFAH1B1, PAK1, PAM, PAPPA, PARD3, PARK7, PAWR, PAX2, PAX3, PAX5, PAX6, PAX7, PAX9, PBX1, PBX2, PBX3, PCBP4, PCDH10, PCDH7, PDCD6, PDE5A, PDGFA, PDGFB, PDGFRA, PDGFRB, PDSS2, PDYN, PEA15, PEDS1, PEDS1-UBE2V1, PEMT, PENK, PEX14, PFKFB3, PGAP2, PGF, PHEX, PHF19, PHOX2B, PIK3CB, PIK3CD, PINK1, PITX1, PITX2, PLA2G4A, PLAAT4, PLCB4, PLD1, PLEK, PLEKHG5, PLG, PLOD1, PLXNA2, PLXNA4, PLXNB1, PLXND1, PMS1, PNOC, PNPLA2, POU2F2, POU4F1, POU4F2, PPARA, PPARGC1A, PPARGC1B, PPM1D, PPP1R13B, PPP1R13L, PPP2R2B, PPP3CA, PRAF2, PRDM16, PRDX6, PREP, PREX2, PRF1, PRKAB1, PRKAG2, PRKCA, PRKCB, PRKCE, PRKCI, PRKX, PROX1, PSMD6, PTBP2, PTCH1, PTCH2, PTEN, PTGER2, PTGER4, PTGS2, PTK7, PTMA, PTPN11, PTPN22, PTPRA, PTPRD, PTPRF, PTPRK, PTPRT, PTPRU, PVALB, PXDN, RAB40B, RAB8A, RAC1, RAC2, RAD23A, RAD23B, RAG1, RAG2, RAI1, RAP1A, RAP1GAP, RAPGEF3, RARA, RASA1, RASEF, RASGRF2, RASSF3, RASSF7, RBMS3, RCC2, REC8, RECK, RERE, RGS1, RGS4, RGS6, RHO, RHOC, RIN1, RITA1, RND3, RNF19A, ROBO1, ROBO2, ROBO3, RORA, RPL12, RREB1, RTN4R, RUNX1, RUNX1T1, RUNX2, RUNX3, RXRA, RYK, RYR2, S100B, SALL1, SALL4, SARDH, SATB2, SBF1, SDC2, SEC14L2, SEMA3A, SEMA3D, SEMA3E, SEMA6A, SEMA7A, SERPINH1, SET, SETBP1, SETD2, SETDB1, SF3B6, SFRP1, SGPP1, SH2D3C, SH3BP4, SHC4, SHCBP1, SHF, SIK1, SKI, SKIL, SLC12A9, SLC14A2, SLC16A1, SLC18A1, SLC19A1, SLC1A5, SLC23A2, SLC24A4, SLC25A13, SLC26A2, SLC29A2, SLC2A1, SLC2A4RG, SLC2A9, SLC35G2, SLC38A2, SLC67A1, SLC6A2, SLC6A8, SLC7A5, SLIT2, SLIT3, SMAD4, SMARCA2, SMOC1, SNAI1, SNAI2, SNAP25, SNCB, SNRPE, SNRPN, SNW1, SOCS1, SOCS3, SOS1, SOS2, SOX2, SOX3, SOX4, SPARC, SPATA2, SPHK1, SPHKAP, SPRED1, SPRED2, SPRY1, SPRY2, SPTBN1, SRC, SRPK1, SS18L1, SSTR2, ST3GAL4, ST8SIA2, STARD13, STAT5B, STC2, STIM2, STK38, STMN1, STOM, STRA6, SUB1, SUCO, SULF2, SULT4A1, SUPT7L, SUZ12, SVEP1, SYNE1, SYP, SYT1, TAF2, TBL1XR1, TBP, TBPL1, TBX1, TBX15, TBX2, TBX3, TBX5, TCF4, TCF7L1, TCF7L2, TEAD1, TENM2, TET2, TFAP2A, TFAP2B, TFAP2C, TFG, TFPI, TGFB2, TGFB3, TGFBR2, TGFBR3, THBS1, THBS2, THRA, THRB, TIAM1, TIPARP, TJP2, TLK1, TLR9, TM9SF4, TMEFF1, TMEM132D, TNC, TNF, TNFRSF10A, TNFRSF1A, TNFRSF1B, TNFSF10, TNFSF11, TNFSF14, TNFSF9, TNKS, TNS1, TOP1, TP53INP1, TP73, TPD52, TPI1, TPPP3, TRAF2, TRAF6, TRIB2, TRIM16, TRPM1, TRPM7, TRPS1, TRRAP, TSC1, TSC22D3, TSHR, TSPAN31, TTC12, TTF1, TXNDC16, TYK2, TYRP1, UBE2I, UBE3A, UGT8, UNC5C, UNC5D, UTS2R, UVRAG, VDR, VEGFA, VPS13B, VPS52, VSX1, VWA5A, VWF, WASF3, WDR26, WDR46, WFS1, WNK2, WNT11, WNT3, WNT3A, WNT7A, WSB1, XPO1, XRCC3, YWHAE, YY1, YY1AP1, ZBTB16, ZBTB48, ZEB1, ZEB2, ZFHX3, ZFPM2, ZHX2, ZIC3, ZNF385B, ZNF423, ZNF438, ZNF654
Column: 41598_2021_92385_MOESM9_ESM.xlsx-Neurocristopathy_intersect_RS-List_of_divergent_genes_found_in_the_neurocristopathies_database
Caption: early embryonic development, craniofacial morphogenesis, brain development, synaptic transmission and neuronal function (Supplementary Table **S2**)  Supplementary Table S2

Genes (8): ADAMTS16, AXIN2, FAT4, IRX3, NR2F2, RERE, SRC, YAP1
Column: 41598_2021_92385_MOESM9_ESM.xlsx-Craniofacial_ele_with_fixed_SNP-Craniofacial_elements_with_fixed_Rock_Sand_SNP
Caption: early embryonic development, craniofacial morphogenesis, brain development, synaptic transmission and neuronal function (Supplementary Table **S2**)  Supplementary Table S2

Genes (481): ADAM22, ADAMTS16, ADAMTSL4, ADAR, ADCY2, AGO3, AICDA, AIF1, AKIRIN1, ALOX15B, AMPD1, ANGPT4, ANKIB1, ANKRD28, ANPEP, APCS, APLP1, APOA1, APOA4, APOC1, APOC2, APOE, AQP10, ARHGEF1, ARHGEF19, ARHGEF5, ARID1A, ARNT, ASXL1, ATG12, ATP10A, ATP8B2, ATXN1, AZI2, BCAM, BLTP3A, BNC1, BTG4, C1R, C4A, CA2, CACNA1A, CACNA1B, CACNA2D4, CACNG6, CACNG7, CACNG8, CADM4, CBX3, CC2D2A, CCDC12, CCNE2, CCR8, CD27, CD37, CD4, CD79A, CD86, CDC42BPG, CDC42EP5, CDH17, CDKAL1, CEACAM21, CELF3, CEP43, CEP72, CERS2, CGN, CHCHD6, CHD4, CHN2, CHRNA7, CHRNB2, CIART, CIC, CITED4, CKAP2L, CLCN1, CLEC3B, CLEC4G, CLK2, CLSTN3, CMC1, CMKLR1, CMKLR2, CNR2, CNTN1, CNTNAP5, COBL, COL21A1, COL4A2, COLQ, COPS7A, COX6B2, CPLX3, CPLX4, CRABP2, CREB5, CROT, CRYBA2, CSF3R, CSNK2A1, CSNK2B, CTHRC1, CTNNB1, CTPS1, CTRL, CX3CR1, CYLD, CYP11B2, CYP21A2, CYP4A11, CYTH2, DAP3, DBF4, DCAF13, DCBLD2, DCSTAMP, DDR1, DDX6, DENND2C, DEPTOR, DERL1, DGAT1, DHDDS, DNALI1, DNASE1L1, DOP1A, DPYS, DRD2, DSCC1, EBAG9, ECM1, EIF3E, EIF3H, EMC2, EMG1, ENDOU, ENTPD3, ENY2, EPB41, EPB41L4B, EPHB2, ESRP1, EVA1B, FABP5, FAM110D, FAM131B, FAM171A1, FAM8A1, FASTKD4, FAXC, FBXL4, FBXL5, FDPS, FEZ2, FHIP2B, FHL3, FKBP14, FLAD1, FLCN, FPR1, FXYD1, FXYD3, FXYD5, FXYD6, FZD6, FZD7, GABARAP, GABARAPL1, GALNT1, GAN, GAPDH, GAPDHS, GBA1, GDF6, GEM, GLIPR2, GLT1D1, GMEB1, GNB3, GNB4, GNL1, GRB10, GRIK2, GRIK3, GRWD1, GTPBP10, GZMK, HACL1, HAS2, HCST, HDAC9, HEY1, HIBADH, HIVEP3, HS3ST6, HSPA2, HSPB6, HSPB8, HSPB9, IBTK, ICE1, IFFO1, IFITM1, IFNLR1, IGFLR1, IL16, IL20RA, IL22RA2, IL6R, INA, ING4, INPP5B, INVS, ISG20L2, ITGA1, ITGA10, ITGA8, JDP2, KCNJ5, KCNK5, KCNN4, KDM2A, KIF15, KIF2C, KIFC2, KLHL32, KLHL38, KMT2B, KRT5, KRT8, KRT84, LALBA, LARS2, LENG1, LENG8, LENG9, LIN28A, LIN37, LIN7B, LIPE, LMTK3, LRFN3, LTAP1, M6PR, MAL2, MALL, MAN1C1, MANEAL, MAPK12, MBOAT1, MBOAT7, MBP, MDC1, ME1, MECR, MED18, MEF2D, METTL25B, MFAP2, MFAP5, MFSD1, MMP9, MMS22L, MNMIP1, MRPL13, MRPS15, MRTFA, MSH5, MTBP, MTF1, MTSS1, MYCBP, MYH13, MYH14, MYOCD, MYOM3, NAGPA, NAT14, NAV2, NAV3, NBEAL2, NCAPD2, NCK2, NCOA7, NDUFAF6, NDUFV1, NECAP1, NFKBID, NKD2, NLRC5, NOG, NOP2, NPY, NR0B2, NR2E3, NR4A3, NSMCE2, NXPH1, OSBPL3, OSGIN2, OTOA, OXR1, P3H3, PAK3, PAQR7, PARD3B, PARP14, PBXIP1, PCSK7, PDE11A, PDP1, PHACTR4, PIGV, PIM2, PINLYP, PIP5K1A, PITPNC1, PKLR, PLEC, PLEKHA8, PLEKHG4B, PLXNA2, PNISR, PNRC2, POLR3C, PON1, POU2F2, POU3F1, POU3F2, PPP1R14D, PPP1R8, PRDM13, PREX2, PRKCG, PROSER3, PRRT1, PRSS1, PRSS35, PSENEN, PTK2, PTP4A3, PTPN3, PTPN6, PVR, RAB3B, RABAC1, RAD21, RAPGEF5, RASIP1, RBFOX1, RBM12B, RBM4B, RBMS3, RCC1, RCVRN, RDH14, RHBDL2, RHBG, RIIAD1, RIMS2, RNF115, RNF144B, RNF41, RPA2, RPL18, RPS19, RPS9, RRAGC, RSPO1, RSPO2, RUSC1, RXRB, S100A16, S100A5, SALL3, SBK3, SCRT1, SERINC2, SETD2, SETDB1, SHC1, SIGLEC15, SKAP2, SLC25A32, SLC26A6, SLC40A1, SLC6A3, SLC9A1, SLC9B2, SMPDL3B, SNAP91, SNED1, SNIP1, SNTB1, SOX4, SPAG9, SPHK2, SPIRE1, SQLE, SRI, ST14, STX12, STX17, STYK1, SV2B, SYBU, TACC3, TAF12, TAX1BP1, TBC1D31, TCEA3, TEX10, THEM4, THEMIS2, THRAP3, TMBIM1, TMC4, TMEM132B, TMEM145, TMEM158, TMEM222, TMEM236, TMEM245, TMEM65, TMEM67, TMEM74, TNFRSF11B, TNFRSF1A, TNFRSF25, TNKS2, TNXB, TOMM40, TPBG, TPBGL, TPI1, TPPP, TRIM47, TRIO, TRMT11, TRPV5, TRPV6, TSHZ1, TSTD1, TSTD3P, TTK, TTYH1, TUFT1, TWIST1, TYROBP, U2AF2, UBE2C, UBE2S, UBE3D, UBXN11, ULK4, UPP1, USF2, USP45, VAMP5, VWDE, WDR73, WDTC1, XRCC1, YRDC, ZBED8, ZBTB25, ZBTB32, ZBTB7B, ZDHHC18, ZFP41, ZFR, ZHX2, ZNF236, ZNF335, ZNF384, ZNF502, ZNF516, ZNF628, ZNF804B
Column: 41598_2021_92385_MOESM11_ESM.xlsx-Analysis_Gene_Set-Symbol
Caption: regions in the pit- vs. castle-comparison (p-value < 2e−9, Fisher’s exact test, Supplementary Table **S4**)  Supplementary Table S4

Paper: PMC8217251
